Paper: PMC8780716
Gene lists read by software from the paper's tables and supplementary files (Rummagene). Names were converted to human gene symbols, whatever the organism studied; row order is not kept.

Column: 12915_2021_1209_MOESM8_ESM.xlsx-eBMD-Table_X_MAGMA_gene-based_tests_of_association_for_estimated_bone_mineral_density; 12915_2021_1209_MOESM8_ESM.xlsx-Height-Table_X_MAGMA_gene-based_tests_of_association_for_height
Caption: (GSA) was used to investigate the relationship between genetic variation surrounding human orthologues of 4**8**  Additional file 8. MAGMA gene level analysis results quantifying the strength of association between human orthologues of DEG’s and estimated bone mineral density, height and osteoarthritis
Genes (483): ABTB2 ACSM3 ADAM22 ADAM33 ADAM8 ADAMTS12 ADAMTS15 ADAMTS17 ADAMTS18 ADAMTS2 ADGRD1 ADGRL2 ADGRV1 AEBP1 AFAP1L1 AGRN AKAP6 ALDH1A3 ALK ANGPTL2 ANGPTL7 ANKH ANO5 APLN APLP1 AQP1 AQP3 ARF5 ARFIP2 ARHGAP22 ARHGEF40 ARHGEF9 ARL13A ARX ASCL1 ASPG ASPN ASTL ATP1B2 ATP2B4 B3GLCT B3GNT7 BAMBI BATF3 BCAT1 BCR BGN BICC1 BLNK BMP1 BMP2 BMP8A BMPER BRINP2 BTBD3 C1QTNF4 C1QTNF5 C1QTNF6 CA12 CACNA1A CADM1 CADM3 CAMK1G CCDC85A CCL19 CD81 CD99L2 CDH11 CDH2 CDKN1C CGREF1 CHAD CHPF CHRM4 CHST12 CHST3 CILP2 CKB CLDN6 CLEC11A CLEC3B CMKLR2 CNPY2 COL10A1 COL11A1 COL11A2 COL12A1 COL15A1 COL1A1 COL1A2 COL21A1 COL5A1 COL5A2 COL6A1 COL6A2 COL6A6 COLEC12 COLGALT1 CPA1 CPXM1 CPXM2 CPZ CRIP2 CRISPLD1 CRLF1 CRTAP CSAD CSPG5 CTBP2 CTCF CTHRC1 CYGB CYP24A1 CYP2R1 CYP46A1 DAB2 DBN1 DCLK1 DDR2 DHCR7 DIXDC1 DLL1 DNM1 DOK4 DPYSL5 DUSP1 ECRG4 EDIL3 EEF1A1 EEIG1 EFCC1 EFEMP2 EFNB3 EGFL6 EGR3 EIF4EBP2 ELOVL7 EMID1 ENOX1 ENPP1 ENTPD5 EPB41L2 EPHA3 ESR2 ETV5 EVL F10 F11R F13A1 FABP7 FAM110B FAM114A1 FAM171A1 FAM20A FAT3 FBLN2 FBLN5 FBN2 FBN3 FBXL7 FCER1G FERMT3 FGD6 FGF12 FGF8 FGFBP2 FHL1 FHOD3 FIBCD1 FIBIN FJX1 FKBP10 FKBP14 FKBP1B FKBP7 FKBP9 FLT4 FMNL2 FMOD FNDC3B FNDC5 FOS FOXB1 FOXD1 FRAS1 FREM1 FRZB FSCN1 FSTL1 FTH1 FURIN FUT8 FZD8 GADD45B GAL3ST2 GALNT14 GALNT16 GAREM2 GBGT1 GDI1 GJA1 GJC2 GLG1 GOLIM4 GPR155 GPR161 GPR176 GPR75 GPX7 GPX8 GRAMD1B GRIN2B GRIN3B GRM4 GRN GRP GSG1L GULP1 HACD1 HAPLN1 HCN2 HELZ2 HEY2 HHIPL1 HIC1 HMCN2 HMGB3 HMGCS1 HOXA13 ID4 IFITM5 IGF1 IGFBP6 IGFLR1 IHH INPP1 INTU ISM2 ITGA10 ITGA4 ITGB1 ITGB8 ITGBL1 ITM2C KAZALD1 KCNC2 KCNF1 KCNK6 KLHL21 KRT17 LAMA1 LAMB1 LAMB4 LAMC2 LDB2 LFNG LGALS1 LGALS2 LHFPL2 LIN7A LMAN1 LMCD1 LMX1B LOX LOXL2 LOXL3 LOXL4 LPL LRRC3 LRRC74B LRRFIP1 LUM LYVE1 MAL MAMDC2 MAN2A2 MAP6 MAP7D2 MBP MDK MEF2C MEGF10 MEX3B MFAP2 MFAP4 MFSD2A MGAT1 MMP1 MMP11 MMP13 MMP14 MMP15 MMP17 MMP2 MMP7 MMP9 MRC2 MVD MVK MXRA5 MXRA8 MYADML2 MYBPC2 MYL10 MYL6 MYLK3 MYO16 MYO1B MYO6 NCAM1 NCS1 NELL1 NID1 NID2 NINJ1 NKAIN1 NOTUM NPY2R NRCAM NRGN NRP2 NUAK1 OLFML3 OSBPL10 OSR2 OSTN OTOA OXGR1 P3H1 P3H4 P4HA1 P4HA2 PALD1 PALLD PAMR1 PANX3 PAPLN PCBD1 PCDH17 PCOLCE PCOLCE2 PCSK5 PDGFRA PHEX PHF21A PHLDB1 PHOSPHO1 PIM2 PLA2G10 PLA2G4C PLCD3 PLEKHH1 PLOD1 PLOD2 PLOD3 PON2 POPDC3 POSTN PPP1R1C PPP4R4 PRDM5 PRG4 PRICKLE2 PROS1 PSAT1 PSMB7 PTCH2 PTER PTGS2 PTPRB PTPRS QSOX2 RAPGEF5 RASL11B RASSF2 RASSF7 RBFOX1 RBFOX3 RBP5 RCN1 RCOR2 RHOU RRBP1 RTN1 SATB2 SCUBE1 SDK1 SEC16B SEMA5A SERPINF1 SERPINH1 SFRP2 SH3PXD2B SIGLEC15 SIGLECL1 SIGMAR1 SIK1 SLC13A5 SLC14A2 SLC15A2 SLC16A6 SLC1A4 SLC24A5 SLC2A10 SLC35G2 SLC3A2 SLC6A16 SLC7A10 SMAD6 SMARCD3 SMOC1 SMOC2 SMPD3 SNAI1 SOCS1 SOCS3 SOX11 SOX18 SP7 SPARC SPHKAP SPP1 SRGAP1 SRR SSBP3 ST3GAL3 ST6GALNAC3 STK17A STXBP5 SYPL1 TBX15 TBX3 TCEA2 TCF7 TECTA TGFBI THBS1 THBS3 THBS4 THEM4 TIMM50 TM7SF2 TMEFF1 TMEM119 TMEM170A TMEM198 TMEM45A TMEM59L TMEM97 TMLHE TMOD4 TMTC2 TNC TNMD TPM1 TPM4 TRABD2B TRAM2 TRIB2 TSHZ3 TSPAN4 TSPAN6 TTLL7 TTYH2 TTYH3 TUBA1A TUBA4A TWIST2 TXNDC12 TYROBP UNC5B UNC5C UNC5D USP43 VAMP1 VASN VKORC1 VSTM4 XYLT1 YAP1 ZBTB16 ZFPM2 ZNF592

Column: 12915_2021_1209_MOESM8_ESM.xlsx-eBMD-Unnamed_1; 12915_2021_1209_MOESM8_ESM.xlsx-Height-Unnamed_1
Genes (481): ABTB2 ACSM3 ADAM22 ADAM33 ADAM8 ADAMTS12 ADAMTS15 ADAMTS17 ADAMTS18 ADAMTS2 ADGRD1 ADGRL2 ADGRV1 AEBP1 AFAP1L1 AGRN AKAP6 ALDH1A3 ALK ANGPTL2 ANGPTL7 ANKH ANO5 APLN APLP1 AQP1 AQP3 ARF5 ARFIP2 ARHGAP22 ARHGEF40 ARHGEF9 ARL13A ARX ASCL1 ASPG ASPN ASTL ATP1B2 ATP2B4 B3GLCT B3GNT7 BAMBI BATF3 BCAT1 BCR BGN BICC1 BLNK BMP1 BMP2 BMP8A BMPER BRINP2 BTBD3 C1QTNF4 C1QTNF5 C1QTNF6 CA12 CACNA1A CADM1 CADM3 CAMK1G CCDC85A CCL19 CD81 CD99L2 CDH11 CDH2 CDKN1C CGREF1 CHAD CHPF CHRM4 CHST12 CHST3 CILP2 CKB CLDN6 CLEC11A CLEC3B CMKLR2 CNPY2 COL10A1 COL11A1 COL11A2 COL12A1 COL15A1 COL1A1 COL1A2 COL21A1 COL5A1 COL5A2 COL6A1 COL6A2 COL6A6 COLEC12 COLGALT1 CPA1 CPXM1 CPXM2 CPZ CRIP2 CRISPLD1 CRLF1 CRTAP CSAD CSPG5 CTBP2 CTCF CTHRC1 CYGB CYP24A1 CYP2R1 CYP46A1 DAB2 DBN1 DCLK1 DDR2 DHCR7 DIXDC1 DLL1 DNM1 DOK4 DPYSL5 DUSP1 ECRG4 EDIL3 EEF1A1 EEIG1 EFCC1 EFEMP2 EFNB3 EGFL6 EGR3 EIF4EBP2 ELOVL7 EMID1 ENOX1 ENPP1 ENTPD5 EPB41L2 EPHA3 ESR2 ETV5 EVL F10 F11R F13A1 FABP7 FAM110B FAM114A1 FAM171A1 FAM20A FAT3 FBLN2 FBLN5 FBN2 FBN3 FBXL7 FCER1G FERMT3 FGD6 FGF12 FGF8 FGFBP2 FHL1 FHOD3 FIBCD1 FIBIN FJX1 FKBP10 FKBP14 FKBP1B FKBP7 FKBP9 FLT4 FMNL2 FMOD FNDC3B FNDC5 FOS FOXB1 FOXD1 FRAS1 FREM1 FRZB FSCN1 FSTL1 FTH1 FURIN FUT8 FZD8 GADD45B GAL3ST2 GALNT14 GALNT16 GAREM2 GBGT1 GDI1 GJA1 GJC2 GLG1 GOLIM4 GPR155 GPR161 GPR176 GPR75 GPX7 GPX8 GRAMD1B GRIN2B GRIN3B GRM4 GRN GRP GSG1L GULP1 HACD1 HAPLN1 HCN2 HELZ2 HEY2 HHIPL1 HIC1 HMCN2 HMGB3 HMGCS1 HOXA13 ID4 IFITM5 IGF1 IGFBP6 IGFLR1 IHH INPP1 INTU ISM2 ITGA10 ITGA4 ITGB1 ITGB8 ITGBL1 ITM2C KAZALD1 KCNC2 KCNF1 KCNK6 KLHL21 KRT17 LAMA1 LAMB1 LAMB4 LAMC2 LDB2 LFNG LGALS1 LGALS2 LHFPL2 LIN7A LMAN1 LMCD1 LMX1B LOX LOXL2 LOXL3 LOXL4 LPL LRRC3 LRRFIP1 LUM LYVE1 MAL MAMDC2 MAN2A2 MAP7D2 MBP MDK MEF2C MEGF10 MEX3B MFAP2 MFAP4 MFSD2A MGAT1 MMP1 MMP11 MMP13 MMP14 MMP15 MMP17 MMP2 MMP7 MMP9 MRC2 MVD MVK MXRA5 MXRA8 MYADML2 MYBPC2 MYL10 MYL6 MYLK3 MYO16 MYO1B MYO6 NCAM1 NCS1 NELL1 NID1 NID2 NINJ1 NKAIN1 NOTUM NPY2R NRCAM NRGN NRP2 NUAK1 OLFML3 OSBPL10 OSR2 OSTN OTOA OXGR1 P3H1 P3H4 P4HA1 P4HA2 PALD1 PALLD PAMR1 PANX3 PAPLN PCBD1 PCDH17 PCOLCE PCOLCE2 PCSK5 PDGFRA PHEX PHF21A PHLDB1 PHOSPHO1 PIM2 PLA2G10 PLA2G4C PLCD3 PLEKHH1 PLOD1 PLOD2 PLOD3 PON2 POPDC3 POSTN PPP1R1C PPP4R4 PRDM5 PRG4 PRICKLE2 PROS1 PSAT1 PSMB7 PTCH2 PTER PTGS2 PTPRB PTPRS QSOX2 RAPGEF5 RASL11B RASSF2 RASSF7 RBFOX1 RBFOX3 RBP5 RCN1 RCOR2 RHOU RRBP1 RTN1 SATB2 SCUBE1 SDK1 SEC16B SEMA5A SERPINF1 SERPINH1 SFRP2 SH3PXD2B SIGLEC15 SIGLECL1 SIGMAR1 SIK1 SLC13A5 SLC14A2 SLC15A2 SLC16A6 SLC1A4 SLC24A5 SLC2A10 SLC35G2 SLC3A2 SLC6A16 SLC7A10 SMAD6 SMARCD3 SMOC1 SMOC2 SMPD3 SNAI1 SOCS1 SOCS3 SOX11 SOX18 SP7 SPARC SPHKAP SPP1 SRGAP1 SRR SSBP3 ST3GAL3 ST6GALNAC3 STK17A STXBP5 SYPL1 TBX15 TBX3 TCEA2 TCF7 TECTA TGFBI THBS1 THBS3 THBS4 THEM4 TIMM50 TM7SF2 TMEFF1 TMEM119 TMEM170A TMEM198 TMEM45A TMEM59L TMEM97 TMLHE TMOD4 TMTC2 TNC TNMD TPM1 TPM4 TRABD2B TRAM2 TRIB2 TSHZ3 TSPAN4 TSPAN6 TTLL7 TTYH2 TTYH3 TUBA1A TUBA4A TWIST2 TXNDC12 TYROBP UNC5B UNC5C UNC5D USP43 VAMP1 VASN VKORC1 VSTM4 XYLT1 YAP1 ZBTB16 ZFPM2 ZNF592

Column: 12915_2021_1209_MOESM8_ESM.xlsx-OA-Table_X_MAGMA_gene-based_tests_of_association_for_Osteoarthritis
Genes (466): ABTB2 ACSM3 ADAM22 ADAM33 ADAM8 ADAMTS12 ADAMTS15 ADAMTS17 ADAMTS18 ADAMTS2 ADGRD1 ADGRL2 ADGRV1 AEBP1 AFAP1L1 AGRN AKAP6 ALDH1A3 ALK ANGPTL2 ANGPTL7 ANKH ANO5 APLP1 AQP1 AQP3 ARF5 ARFIP2 ARHGAP22 ARHGEF40 ASCL1 ASPG ASPN ASTL ATP1B2 ATP2B4 B3GLCT B3GNT7 BAMBI BATF3 BCAT1 BCR BICC1 BLNK BMP1 BMP2 BMP8A BMPER BRINP2 BTBD3 C1QTNF4 C1QTNF5 C1QTNF6 CA12 CACNA1A CADM1 CADM3 CAMK1G CCDC85A CCL19 CD81 CDH11 CDH2 CDKN1C CGREF1 CHAD CHPF CHRM4 CHST12 CHST3 CILP2 CKB CLDN6 CLEC11A CLEC3B CMKLR2 CNPY2 COL10A1 COL11A1 COL11A2 COL12A1 COL15A1 COL1A1 COL1A2 COL21A1 COL5A1 COL5A2 COL6A1 COL6A2 COL6A6 COLEC12 COLGALT1 CPA1 CPXM1 CPXM2 CPZ CRIP2 CRISPLD1 CRLF1 CRTAP CSAD CSPG5 CTBP2 CTCF CTHRC1 CYGB CYP24A1 CYP2R1 CYP46A1 DAB2 DBN1 DCLK1 DDR2 DHCR7 DIXDC1 DLL1 DNM1 DOK4 DPYSL5 DUSP1 ECRG4 EDIL3 EEF1A1 EEIG1 EFCC1 EFEMP2 EFNB3 EGR3 EIF4EBP2 ELOVL7 EMID1 ENOX1 ENPP1 ENTPD5 EPB41L2 EPHA3 ESR2 ETV5 EVL F10 F11R F13A1 FABP7 FAM110B FAM114A1 FAM171A1 FAM20A FAT3 FBLN2 FBLN5 FBN2 FBN3 FBXL7 FCER1G FERMT3 FGD6 FGF12 FGF8 FGFBP2 FHOD3 FIBCD1 FIBIN FJX1 FKBP10 FKBP14 FKBP1B FKBP7 FKBP9 FLT4 FMNL2 FMOD FNDC3B FNDC5 FOS FOXB1 FOXD1 FRAS1 FREM1 FRZB FSCN1 FSTL1 FTH1 FURIN FUT8 FZD8 GADD45B GAL3ST2 GALNT14 GALNT16 GAREM2 GBGT1 GJA1 GJC2 GLG1 GOLIM4 GPR155 GPR161 GPR176 GPR75 GPX7 GPX8 GRAMD1B GRIN2B GRIN3B GRM4 GRN GRP GSG1L GULP1 HACD1 HAPLN1 HCN2 HELZ2 HEY2 HHIPL1 HIC1 HMCN2 HMGCS1 HOXA13 ID4 IFITM5 IGF1 IGFBP6 IGFLR1 IHH INPP1 INTU ISM2 ITGA10 ITGA4 ITGB1 ITGB8 ITGBL1 ITM2C KAZALD1 KCNC2 KCNF1 KCNK6 KLHL21 KRT17 LAMA1 LAMB1 LAMB4 LAMC2 LDB2 LFNG LGALS1 LGALS2 LHFPL2 LIN7A LMAN1 LMCD1 LMX1B LOX LOXL2 LOXL3 LOXL4 LPL LRRC3 LRRC74B LRRFIP1 LUM LYVE1 MAL MAMDC2 MAN2A2 MAP6 MBP MDK MEF2C MEGF10 MEX3B MFAP2 MFAP4 MFSD2A MGAT1 MMP1 MMP11 MMP13 MMP14 MMP15 MMP17 MMP2 MMP7 MMP9 MRC2 MVD MVK MXRA8 MYADML2 MYBPC2 MYL10 MYL6 MYLK3 MYO16 MYO1B MYO6 NCAM1 NCS1 NELL1 NID1 NID2 NINJ1 NKAIN1 NOTUM NPY2R NRCAM NRGN NRP2 NUAK1 OLFML3 OSBPL10 OSR2 OSTN OTOA OXGR1 P3H1 P3H4 P4HA1 P4HA2 PALD1 PALLD PAMR1 PANX3 PAPLN PCBD1 PCDH17 PCOLCE PCOLCE2 PCSK5 PDGFRA PHF21A PHLDB1 PHOSPHO1 PLA2G10 PLA2G4C PLCD3 PLEKHH1 PLOD1 PLOD2 PLOD3 PON2 POPDC3 POSTN PPP1R1C PPP4R4 PRDM5 PRG4 PRICKLE2 PROS1 PSAT1 PSMB7 PTCH2 PTER PTGS2 PTPRB PTPRS QSOX2 RAPGEF5 RASL11B RASSF2 RASSF7 RBFOX1 RBFOX3 RBP5 RCN1 RCOR2 RHOU RRBP1 RTN1 SATB2 SCUBE1 SDK1 SEC16B SEMA5A SERPINF1 SERPINH1 SFRP2 SH3PXD2B SIGLEC15 SIGLECL1 SIGMAR1 SIK1 SLC13A5 SLC14A2 SLC15A2 SLC16A6 SLC1A4 SLC24A5 SLC2A10 SLC35G2 SLC3A2 SLC6A16 SLC7A10 SMAD6 SMARCD3 SMOC1 SMOC2 SMPD3 SNAI1 SOCS1 SOCS3 SOX11 SOX18 SP7 SPARC SPHKAP SPP1 SRGAP1 SRR SSBP3 ST3GAL3 ST6GALNAC3 STK17A STXBP5 SYPL1 TBX15 TBX3 TCEA2 TCF7 TECTA TGFBI THBS1 THBS3 THBS4 THEM4 TIMM50 TM7SF2 TMEFF1 TMEM119 TMEM170A TMEM198 TMEM45A TMEM59L TMEM97 TMOD4 TMTC2 TNC TPM1 TPM4 TRABD2B TRAM2 TRIB2 TSHZ3 TSPAN4 TTLL7 TTYH2 TTYH3 TUBA1A TUBA4A TWIST2 TXNDC12 TYROBP UNC5B UNC5C UNC5D USP43 VAMP1 VASN VKORC1 VSTM4 XYLT1 YAP1 ZBTB16 ZFPM2 ZNF592

Column: 12915_2021_1209_MOESM8_ESM.xlsx-OA-Unnamed_1
Genes (464): ABTB2 ACSM3 ADAM22 ADAM33 ADAM8 ADAMTS12 ADAMTS15 ADAMTS17 ADAMTS18 ADAMTS2 ADGRD1 ADGRL2 ADGRV1 AEBP1 AFAP1L1 AGRN AKAP6 ALDH1A3 ALK ANGPTL2 ANGPTL7 ANKH ANO5 APLP1 AQP1 AQP3 ARF5 ARFIP2 ARHGAP22 ARHGEF40 ASCL1 ASPG ASPN ASTL ATP1B2 ATP2B4 B3GLCT B3GNT7 BAMBI BATF3 BCAT1 BCR BICC1 BLNK BMP1 BMP2 BMP8A BMPER BRINP2 BTBD3 C1QTNF4 C1QTNF5 C1QTNF6 CA12 CACNA1A CADM1 CADM3 CAMK1G CCDC85A CCL19 CD81 CDH11 CDH2 CDKN1C CGREF1 CHAD CHPF CHRM4 CHST12 CHST3 CILP2 CKB CLDN6 CLEC11A CLEC3B CMKLR2 CNPY2 COL10A1 COL11A1 COL11A2 COL12A1 COL15A1 COL1A1 COL1A2 COL21A1 COL5A1 COL5A2 COL6A1 COL6A2 COL6A6 COLEC12 COLGALT1 CPA1 CPXM1 CPXM2 CPZ CRIP2 CRISPLD1 CRLF1 CRTAP CSAD CSPG5 CTBP2 CTCF CTHRC1 CYGB CYP24A1 CYP2R1 CYP46A1 DAB2 DBN1 DCLK1 DDR2 DHCR7 DIXDC1 DLL1 DNM1 DOK4 DPYSL5 DUSP1 ECRG4 EDIL3 EEF1A1 EEIG1 EFCC1 EFEMP2 EFNB3 EGR3 EIF4EBP2 ELOVL7 EMID1 ENOX1 ENPP1 ENTPD5 EPB41L2 EPHA3 ESR2 ETV5 EVL F10 F11R F13A1 FABP7 FAM110B FAM114A1 FAM171A1 FAM20A FAT3 FBLN2 FBLN5 FBN2 FBN3 FBXL7 FCER1G FERMT3 FGD6 FGF12 FGF8 FGFBP2 FHOD3 FIBCD1 FIBIN FJX1 FKBP10 FKBP14 FKBP1B FKBP7 FKBP9 FLT4 FMNL2 FMOD FNDC3B FNDC5 FOS FOXB1 FOXD1 FRAS1 FREM1 FRZB FSCN1 FSTL1 FTH1 FURIN FUT8 FZD8 GADD45B GAL3ST2 GALNT14 GALNT16 GAREM2 GBGT1 GJA1 GJC2 GLG1 GOLIM4 GPR155 GPR161 GPR176 GPR75 GPX7 GPX8 GRAMD1B GRIN2B GRIN3B GRM4 GRN GRP GSG1L GULP1 HACD1 HAPLN1 HCN2 HELZ2 HEY2 HHIPL1 HIC1 HMCN2 HMGCS1 HOXA13 ID4 IFITM5 IGF1 IGFBP6 IGFLR1 IHH INPP1 INTU ISM2 ITGA10 ITGA4 ITGB1 ITGB8 ITGBL1 ITM2C KAZALD1 KCNC2 KCNF1 KCNK6 KLHL21 KRT17 LAMA1 LAMB1 LAMB4 LAMC2 LDB2 LFNG LGALS1 LGALS2 LHFPL2 LIN7A LMAN1 LMCD1 LMX1B LOX LOXL2 LOXL3 LOXL4 LPL LRRC3 LRRFIP1 LUM LYVE1 MAL MAMDC2 MAN2A2 MBP MDK MEF2C MEGF10 MEX3B MFAP2 MFAP4 MFSD2A MGAT1 MMP1 MMP11 MMP13 MMP14 MMP15 MMP17 MMP2 MMP7 MMP9 MRC2 MVD MVK MXRA8 MYADML2 MYBPC2 MYL10 MYL6 MYLK3 MYO16 MYO1B MYO6 NCAM1 NCS1 NELL1 NID1 NID2 NINJ1 NKAIN1 NOTUM NPY2R NRCAM NRGN NRP2 NUAK1 OLFML3 OSBPL10 OSR2 OSTN OTOA OXGR1 P3H1 P3H4 P4HA1 P4HA2 PALD1 PALLD PAMR1 PANX3 PAPLN PCBD1 PCDH17 PCOLCE PCOLCE2 PCSK5 PDGFRA PHF21A PHLDB1 PHOSPHO1 PLA2G10 PLA2G4C PLCD3 PLEKHH1 PLOD1 PLOD2 PLOD3 PON2 POPDC3 POSTN PPP1R1C PPP4R4 PRDM5 PRG4 PRICKLE2 PROS1 PSAT1 PSMB7 PTCH2 PTER PTGS2 PTPRB PTPRS QSOX2 RAPGEF5 RASL11B RASSF2 RASSF7 RBFOX1 RBFOX3 RBP5 RCN1 RCOR2 RHOU RRBP1 RTN1 SATB2 SCUBE1 SDK1 SEC16B SEMA5A SERPINF1 SERPINH1 SFRP2 SH3PXD2B SIGLEC15 SIGLECL1 SIGMAR1 SIK1 SLC13A5 SLC14A2 SLC15A2 SLC16A6 SLC1A4 SLC24A5 SLC2A10 SLC35G2 SLC3A2 SLC6A16 SLC7A10 SMAD6 SMARCD3 SMOC1 SMOC2 SMPD3 SNAI1 SOCS1 SOCS3 SOX11 SOX18 SP7 SPARC SPHKAP SPP1 SRGAP1 SRR SSBP3 ST3GAL3 ST6GALNAC3 STK17A STXBP5 SYPL1 TBX15 TBX3 TCEA2 TCF7 TECTA TGFBI THBS1 THBS3 THBS4 THEM4 TIMM50 TM7SF2 TMEFF1 TMEM119 TMEM170A TMEM198 TMEM45A TMEM59L TMEM97 TMOD4 TMTC2 TNC TPM1 TPM4 TRABD2B TRAM2 TRIB2 TSHZ3 TSPAN4 TTLL7 TTYH2 TTYH3 TUBA1A TUBA4A TWIST2 TXNDC12 TYROBP UNC5B UNC5C UNC5D USP43 VAMP1 VASN VKORC1 VSTM4 XYLT1 YAP1 ZBTB16 ZFPM2 ZNF592
